Paper: PMC9240357
Gene lists read by software from the paper's tables and supplementary files (Rummagene). Names were converted to human gene symbols, whatever the organism studied; row order is not kept.

Column: fcvm-09-891399.nxml--Unnamed_0
Caption: and multi-gene factors that cause ventricular arrhythmias and summarized the single gene factors in **Table 2**  Genes associated with ventricular arrhythmias in non-structural heart diseaseSodium channel-related genesSCN5ASCN1BSCN2BSCN3BSCN4BGPD1LRANGRFSCN10APotassium channel-related genesHyperpolarization-activated cyclic nucleotide–gated (HCN) channelsHCN4transient outward potassium current channelsKCND3KCNE3KCNE5Slowly activating delayed rectifier potassium current channelsKCNQ1KCNE1Rapidly activating delayed rectifier potassium current channelsKCNH2KCNE2Inwardly rectifying potassium (Kir) channelsInwardly rectifying potassium channelsKCNJ2G protein-coupled, inwardly rectifying potassium channelsKCNJ5ATP-sensitive potassium channelsKCNJ8ABCC9Calcium channel-related genesCACNA1CCACNB2CACNA2D1RYR2CASQ2TRDNCALM1~3Other related genesSNTA1SLMAPPKP2ANK2CAV3TECRLSLC4A3TRPM4Genes specific to IVFDPP6IRX3Somatic mutation genesGNAI2ADORA1GNAS
Genes (39): ABCC9 ADORA1 ANK2 CACNA1C CACNA2D1 CACNB2 CASQ2 CAV3 DPP6 GNAI2 GNAS GPD1L HCN4 IRX3 KCND3 KCNE1 KCNE2 KCNE3 KCNE5 KCNH2 KCNJ2 KCNJ5 KCNJ8 KCNQ1 PKP2 RANGRF RYR2 SCN10A SCN1B SCN2B SCN3B SCN4B SCN5A SLC4A3 SLMAP SNTA1 TECRL TRDN TRPM4
